Paper: PMC7573586
Gene lists read by software from the paper's tables and supplementary files (Rummagene). Names were converted to human gene symbols, whatever the organism studied; row order is not kept.

Column: 41598_2020_74756_MOESM1_ESM.xlsx-Significant_5_MIACHCA-Gene_names
Caption: all other subgroups. In total, 112 proteins were upregulated and 26 proteins were downregulated (**Supplementary table**)  Supplementary information
Genes (136): H3C15, LCP1, EEF1G, AZGP1, MARCKS, TUBA1B, TPT1, CTSS, LDHA, ANP32A, HSPA5, SET, CAP1, HSPA8, SERPINA7, GLOD4, HTRA1, ACTN1, MYL6, HLA-DRA, TTN, MTPN, HNRNPK, PI3, TBCA, DEFA3, THBS1, AKR1A1, MYH9, YWHAE, PARK7, HNRNPC, GLRX, CAPG, ANXA8L1, GDI1, FGB, FCGR3B, C1RL, SH3BGRL, ACTA1, SELENOP, CFL1, TAGLN2, PGK1, SFN, HMGN2, ECM1, CADM1, CPM, VIM, PGAM1, CTSC, PKM, NPM1, H1-5, SERPINB1, GPI, H2BC14, GOLM1, AFM, F2, HDGF, TPM3, ALDOA, CEACAM8, GDI2, A1BG, UBE2L3, ARHGDIB, VCL, NAMPT, CTSD, CHI3L1, C6, ITIH2, CBX3, YWHAG, PPIA, TKT, VASP, PFN1, ALPL, HSP90AA1, ANXA3, ACTN4, C8G, BASP1, C16orf89, SERPINA3, SOD2, CLIC1, MMP9, ACTG1, YWHAZ, TALDO1, S100A4, PGLYRP1, COTL1, ARHGDIA, CPB2, H4C1, STMN1, GSTO1, SUMO4, FKBP1A, CAMP, LDHB, AXL, NME1, H2BC21, S100A12, CALML3, CALM1, S100A11, FLNA, MIEN1, PTMA, IQGAP1, MSN, COL15A1, PRDX1, GAPDH, ENO1, MPO, CDA, COL6A1, PRSS8, NME2, LCN2, C8A, SH3BGRL3, PGD, CAT, S100P, PON1
